Source: Rummagene, which extracts columns of genes from supplementary tables. Genes are given as human symbols even where the study used another organism, and not in the table's order.

Genes (123): HSPB7 TCEA3 CAMK1D ERBB4 FAM241A GHRH ATXN1 PDE4B TRDN GNG11 MLF1 ADM IL6R PRSS35 SNU13 L3MBTL4 PGM5 SORBS2 ABRA NFATC2 ATP5IF1 MYZAP IGSF9 MLIP CRIP2 MYOZ2 ADPRHL1 WNK1 ATP11A ZNF521 PPP2R3B XIRP2 SEMA6C TXLNB CD109 ALPK2 FGF12 PDE4DIP FLNC LRRC49 CACNA1G TLCD4 XIRP1 POPDC3 MMP15 VSTM2L CACNA1C MDH2 PALM2AKAP2 CIB2 LMO4 AUTS2 LMOD2 RASSF4 USH1C B3GALNT1 ENO3 SMAD3 ULK4 PADI2 FABP3 B2M SLC12A7 SELENOW TRIM55 TMOD1 DBNDD2 SMIM5 GPRIN3 ABAT DPF3 TCAP ERBB2 EIF1B ARPC1A TBX20 PDE8B TRIM63 EPHA4 PARM1 ASPG NPPA CORIN DNAJC21 CADPS COL2A1 SMPX RRAD ID2 COX6A2 SUSD4 HSPG2 MYLK3 NKX2-5 CITED4 FHOD3 TRIM54 THSD4 TNK2 DST ADAMTS8 KCNH7 LDB3 NFASC VCAM1 TACC2 TNNI1 TGM2 WNK2 DYNC1LI1 ARL5A GP1BB HES6 SORCS2 RASD1 PRKAG2 ITGA7 NEB NMNAT2 MTUS1 STING1 TIMP3 CAV1
Column: 41467_2024_54337_MOESM9_ESM.xlsx-Atrial-Atrial

Genes (181): CACNA1G ACTC1 SORBS2 CAMK1D ALPK2 PLEKHA5 SLC12A7 LMOD2 GNG11 RBM38 CORIN PMEPA1 ERBB4 ADPRHL1 TNNI1 TGM2 RRAD CACNA1C MYL7 FLNC ATP1A2 NR2F2 TCEA3 DBNDD2 APOBEC2 FAM184A SMPX ID2 NEB FITM1 NFATC2 PGAM2 SFRP1 TRIM55 EPHA4 SUSD4 PARM1 POPDC3 RAMP1 USH1C NPPA PADI2 ATP5IF1 ARPC1A MTUS2 PALM2AKAP2 ADAMTS8 CADPS MTUS1 VSTM2L GPRIN3 ASPG ITGA6 ABAT HES6 ABRA KCNA5 LMO4 TNNC1 MB PDE8B KIF26B DYNC1LI1 MYOZ2 ULK4 HRH2 SNU13 ACTN2 STING1 TACC2 MMP15 TRDN TBX20 EIF1B MYZAP SMIM5 CTSL ADCY5 MLF1 ADM IGSF9 TLCD4 SMAD3 PAM KCNH7 TNNI3 WNK2 TCAP PLCB4 WFDC1 PDLIM1 OSR1 FGF12 PRSS35 VCAM1 MLIP COL2A1 MDH2 COL18A1 CSRP3 BMP7 SCN5A ATXN1 FABP3 GJA5 CIB2 MYL3 TNNT2 HSPB7 PDE4DIP ENO3 TRIM54 DEK PPP2R3B GHRH CITED4 TRIM63 FHOD3 LRRC10 NMNAT2 AQP1 DPF3 TIMP3 FAM241A NKX2-5 CD109 TMOD1 ST3GAL4 PRKAG2 MACROH2A1 CKM EDNRA TTN CDC42EP5 ITGA7 COX6A2 GP1BB DNAJC21 B3GALNT1 RYR2 ATP11A FXYD6 PDE4B DST SEMA6C MYLK3 SORCS2 RASSF4 PRNP PLN TECRL THSD4 IL6R MYBPC3 ERBB2 PGM5 TSTD1 B2M LRRC49 NFASC MT-CO1 WNK1 NEBL L3MBTL4 AEBP1 ARL5A TRIB2 RASD1 XIRP2 XIRP1 CRIP2 ZNF521 LDB3 KLHL41 HSPG2 TNK2 TXLNB CAV1 HSPB2 AUTS2 SELENOW
Column: 41467_2024_54337_MOESM9_ESM.xlsx-Atrial-gene

Genes (484): SFPQ LMNB2 TUBB2A PTGES3 PIMREG TUBB6 DCTN3 IGFBP5 MT1G EMP3 UACA COL9A1 PSIP1 GNB1 CENPE VRK1 PTN SPC24 SEPTIN10 APOLD1 CCNA2 G2E3 H3-3B SON EZR ACTB RAC1 HNRNPK RHNO1 PRTFDC1 ANP32B TMED5 EIF5 MKI67 RNF26 BRD8 SKA1 HMGB2 REEP4 CDKN2C GNG5 H2AX IFT74 C21orf58 METTL9 SMARCA4 SET C12orf75 CDK1 PRRC2A MZT2B CEP350 PHACTR4 CCDC88A CEP63 SNRPG HSD17B11 ITGB3BP NUCB2 RBMX PPP2R5C HNRNPR NSD2 SNRPF MEX3A LSM5 UBB MAD2L1 HMGN3 CENPN NOTCH2 RPA3 CBX1 TOP1 H1-4 PTMA SMC4 ACTN1 ANAPC11 CDCA3 MND1 H2AC6 DAZAP1 SPAG5 TUBA1C SNRPB H1-2 KIF20B NEK2 TRA2B SLC25A24 CCDC14 CENPA NCAPG2 CLIC4 GASK1B ORC6 TRH CDK19 HLTF GSPT1 DEPDC1 CCAR1 FAM110A MTCL2 JPT1 RDX HNRNPAB HNRNPUL2 DYNLL1 RACGAP1 GJC1 TNPO1 FABP5 CCNI STK11 PPP4R2 TMEM106C MXD3 EWSR1 DSP TROAP USP14 EPB41L2 NCAPG GPSM2 LMNA NDE1 BZW1 CDCA8 CPAP KTN1 BUB3 CALM3 PPP1R14B PIF1 HNRNPA2B1 ZNF326 ENDOG NCAPH ARL6IP1 UBALD2 RNF5 NUDCD2 HSP90B1 CIT SAE1 CDK16 PRR13 MAZ TUBA1B TIPE1 KIF20A PTTG1 POLR2B CKAP2 HYLS1 SYNE2 CDCA2 ARHGAP11A IFT22 H2AZ1 KIF23 CENPH TMSB10 ZNF106 PTMS NMU PGAP1 KPNA4 SACK1D HDGF MAP1B LMNB1 KIF5B IGF2BP1 RAB13 TYMS MACROH2A1 SNTA1 TRIM69 CENPM AURKB ILF2 SCLT1 SPDL1 PLK1 UBE2S SPC25 SUN2 RBM8A GGH CCNB2 BUB1 AURKA ODC1 H2BC11 SPATS2L STK17B DHFR MARCKS DNAJA4 CKS2 SMARCA5 PGP KIF22 COL5A2 HNRNPA0 NCKAP1 CDKN2D ZWILCH CNIH4 COMMD4 NT5DC2 CENPK SGO1 SKA2 HAGH CEP55 ATF5 HACL2 ALDH7A1 BCLAF1 ASPM KMT5A LBR MAP4K4 HMGB1 VPS35 ARHGAP19 HMGN2 SHCBP1 TMSB15A DBF4 SLC30A1 HNRNPA1 NEURL1B SOX11 XPO1 DARS2 ANLN PSRC1 ECT2 TUBB CCNG1 QSER1 BUB1B RRM2 NIPBL DLGAP5 IGF2BP3 KHDRBS1 POLR2J PRR11 CSE1L CDC20 HNRNPM TCP1 TPRKB MT1E CDC25C KIAA0586 GTF2A2 EEF1AKMT2 CBX5 DDX39A CEP70 CCDC18 TACC3 DYNC1I2 TTF2 PPP1CC GLRX5 ACTG1 KIFC1 CENPF USP13 CCNB1 NUSAP1 CENPL FXR1 CDK2AP1 PPIA DBI DDAH2 HNRNPDL ARPC5 ASXL1 RAN CEP128 HNRNPA3 RHEB BANF1 TOP2A RAD21 SPA17 GAS2L3 ODF2 TBC1D1 EZH2 UBE2Q2 MELK VANGL1 SGO2 PRC1 UBE2A SSR2 BIRC5 KIF14 UBE2E3 MT1X NCAM1 TUBB4B KIF4A BSCL2 PSMA7 PCMT1 TUBA1A HNRNPH3 YWHAH EIF4G2 SMARCB1 CNTRL RPS27L CKS1B DR1 SGCB LGALS1 MLF2 YPEL1 HNRNPH1 KIF18A ZNF714 CKAP5 TRIP13 CDC25B SORD KPNA2 SEPTIN7 RHOA CIP2A PCM1 B4GALT4 CD59 MYH9 FAABTP CEP135 FLOT1 TTK RTN4 MORF4L2 LDHA PCBD2 PCLAF PHF19 TK1 HSP90AA1 H2AZ2 CCNF PNRC2 FUBP1 YWHAZ MYEF2 CCN1 DEK SMC2 HP1BP3 TSC22D1 LSM4 ZNF207 UCP2 SAPCD2 CBX3 AHNAK PAK4 RANGAP1 STIP1 ANAPC15 HMG20B KIF11 CHD4 HACD2 TRIOBP C4orf46 BCL2L12 TRIM59 HNRNPC RHOBTB3 TMPO DCP2 GTSE1 MRPL51 CMC2 JUN PBK FOXM1 TXNDC12 ADD1 IQGAP3 MZT1 H1-3 HINT1 H1-0 DIAPH3 ECI2 NNT CLIC1 SYNCRIP ANP32E HNRNPU SRSF3 CNN2 PAK2 LSM3 TUBG1 SMS EMC9 RPL39L SMARCA1 ZWINT HMGN1 CRYBG3 CCT5 CENPW MT2A HMGB3 CDK5RAP2 PLIN3 SMTN DDX3X ROCK1 PPP2R5E COX17 RUVBL2 VIM STMN1 CKAP2L POC1A MIS18BP1 NR2F2 CCDC34 TPGS2 CDKN3 PARPBP OIP5 NCAPD2 RCCD1 UBE2T H2AC11 KNSTRN DZIP3 RTKN2 TPX2 GNB4 DTYMK NUCKS1 SUGP2 NUDT1 AVIL HMGN5 TLNRD1 HMMR RPS20 KIF2C INCENP H1-10 NUF2 FANCI CALM2 ATF4 HMGA2 MAP3K20 GDI2 UBE2C KCTD9 KNL1 SESN3 SEPHS1 MARCKSL1 NDC80 EXOSC8 HJURP IMMP1L PKP4
Column: 41467_2024_54337_MOESM9_ESM.xlsx-Proliferating_CM_1-gene

Genes (918): DEPDC1 JPT2 E2F1 COQ2 FAF1 MCAM SIVA1 ANKRD36C CD320 MAGOHB CCM2 RAD18 TMEM106C REXO5 CHEK2 SEPHS1 ANP32E EZH2 USP39 PPIA METRN MGST1 MRPS26 PRC1 HAUS2 MSH2 DPYSL2 MCM5 CMSS1 DSCC1 TMEM179 ZWINT GCHFR CDKN2C MRPS6 POLA2 TWIST1 RNASEH2C NCAPD2 SCAPER C1orf35 DDT ACYP1 BCL7C TACC1 CDK2 COPS3 TMPO RPL39L H2AC11 FOXM1 EPB41L2 CEP135 PRIMPOL PHF19 CCDC14 TMEM18 PHIP ITGB3BP HMGXB4 PPAT HAUS6 ORC6 DDX39A CCDC167 PHGDH FUS PMS1 SFMBT1 PRPS1 ARHGAP11A TIPIN POC1A NUP43 HNRNPD ZDHHC6 MCM10 NUP188 CDC20 IPO7 RBBP7 CDT1 H2AZ2 FANCG MTHFD2 GMPS MYBL2 CCDC18 NMRAL1 TMEM237 CENPA CCP110 NR1D1 CDK1 TCEAL3 AFG2A NRM DYNLT2B TTK CCDC34 HNRNPA3 RAB27A GPAA1 PLP2 PSMC3IP PGP FANCM PSIP1 POLR1E NT5C3A RAD1 KNL1 CHAC2 H3C8 HAUS8 PDXP RBL1 PARPBP C16orf95 EIF4EBP1 MRPS34 SCML1 SSRP1 SLC37A4 RNPS1 TOP2A CKAP2L MMS22L ACAA2 MEA1 XRCC2 ING2 CDC45 SACK1D WSB2 AIDA PRXL2A HPF1 COL9A1 TRIOBP MELK HLTF WBP11 PRELID1 CIT PCM1 CDCA4 NUP205 MNS1 SNRPE ZNF519 LSM8 PBRM1 AHCY TRIR HAUS1 GTSE1 CASP8AP2 BUB3 PRIM2 DTL CCDC150 SAMD1 HIRIP3 MTFP1 ZNF714 KPNA2 PAFAH1B3 ENOSF1 CEP162 THOC3 ATAD3A ECT2 PLK4 FN3KRP MYBL1 H2BC9 COA1 PRKDC DBF4 NCAPG MLH1 CDCA7L UBR7 PNKP HNRNPA0 SEPTIN10 RMI2 OIP5 CENPP CCNB2 HMGB2 HAUS4 CENPK CENPB EVL BAZ1B SRPK1 DEK ULK2 GLO1 SLC25A24 SLBP ZNF367 RANBP1 IPO9 RFC3 FANCL GMPPB TRIM59 TUBG1 MRPL17 RIF1 CNTLN MPHOSPH9 TMEM70 HMGB1 CTCF GNB5 SLF2 PPP2R3C FAM184A GINS2 HDGFL3 ATAD5 STX2 ERCC6L DYNC2I2 BRIP1 AGPAT5 NANS H2AZ1 CNOT10 PKP4 FABP5 PPM1G ZGRF1 CCDC137 SLC25A28 IMPA2 DHFR NUF2 CBX3 CCDC82 BTG3 DPM2 RPA3 HINT1 SMPD4 RPL35 DDX11 H3C7 PDS5A POLE3 AURKA CENPW PXMP2 CPAP CCNE2 RFC2 NCAPH2 RFC1 POLA1 BAZ1A SUGP2 SESTD1 CEP192 PCNA CDCA7 MXD3 RAD51D DERA PHF13 LIG1 TPX2 C1GALT1 TPRKB REV1 IGFLR1 VPS29 NUDT21 SANBR B3GAT3 SNRNP25 NASP TAF15 MTRFR UFD1 ALYREF DERL3 BRIX1 TTLL7 H2AC16 MYCBP SKA1 ACAT2 CEP112 MCUR1 EXO1 AP2S1 CENPQ DNA2 LMF2 RBFA FEN1 RECQL4 MSH6 TP53I13 PSMD14 XPO1 MMD CDC5L BCL2L12 CEP63 SMCHD1 PCLAF CENPU LSM4 USP48 TOPBP1 PAICS DUT TOMM5 COMTD1 IGF2BP1 SVIP NSD2 CCHCR1 KNOP1 SMC1A FKBP5 DDIAS RAD51AP1 CTDSPL2 SHMT1 FDPS SNRPD1 RHEB NEDD1 ATP6V0E2 PKMYT1 SPAG5 HMGN5 TIMM21 JADE1 PTGES3 LSM5 MBD4 NHLRC3 SYNE2 TUBB6 HSP90AA1 IFT22 TMEM97 CEP57L1 SLC2A4RG LIN54 PKM MCM7 RMI1 NELFE TEDC2 SH3GLB2 SRM CDK5RAP2 XTBD1 NDC80 CLN6 KIF4A SACS SLF1 KMT5A DIAPH1 PRPSAP1 SRSF7 POLE EEF1B2 CTPS1 H1-10 EMC9 TMEM160 C9orf40 NT5DC2 FST MRE11 DLGAP5 NCAPD3 AKT1 BTBD6 NFATC2IP HRAS ALDH7A1 CDKN2D PRPF4 PGAM1 TTI1 PLSCR1 NAE1 H2BC4 UBA2 CRIP1 CHAF1A CEP55 TMEM98 FAM111A PRR11 KIF2C POLR3K POLD3 SUV39H2 XRCC5 TIMM10 CORO6 SNRNP40 RABL6 HMGA1 PLCXD1 CHTF18 PARP1 POLE2 DCP2 RHNO1 POLQ NUP62 TMEM54 H1-2 FAM111B ARHGDIA MCMBP CENPX PEG10 HSPA8 H2AC12 MIS12 CENPO BRI3BP WEE1 MTCH1 MBD3 SEMA4D GINS4 PHTF2 LAGE3 BUB1B ARL4A FANCI FAM161A BARD1 IFI27L1 UBAC1 HNRNPR ANLN PSRC1 CENPH IKBIP SLFN13 STAG2 PEA15 SUPT16H RPL22L1 E2F3 GGA2 KIF20B SPATA33 RBBP4 NQO2 ENDOG CARHSP1 MRM2 C21orf58 UBE2T INAFM1 KATNAL1 CDCA3 FBXO5 TMEM109 CPSF3 LSM3 RB1 RAD23A RFWD3 RTKN2 RPP25 SRD5A3 SAC3D1 CENPL RANGAP1 NUDT15 TTF2 BAX MAD2L2 GGCT TOP3A RPA2 ANP32B LRRC59 IER3IP1 AKR7A2 PMM1 CEP152 CDC7 NXT1 H4C5 ILF2 CENPV HELLS MRPS11 EEF1E1 NUP50 TRAIP ASPM LRRCC1 CNP ACOT7 POLR2J NUP85 SSX2IP PARP2 ARPC5L CENPS TPR NME1 CKS2 SMIM10 XRCC1 CDK4 TMSB15A TUBA1B SMC4 RCC1 SMC6 RNF26 CBX5 SNRPB TONSL CCNA2 CCDC74A CLGN CCNF E2F7 TEDC1 FIGNL1 THOP1 PDS5B DNAJC9 IPO5 GJC1 MCOLN1 HES4 CHCHD2 STAG1 EXOSC9 USP1 WDR54 NUDT8 ATAD2 DBI ELP5 ZNF724 GNA11 SKA3 CBFB CTDSPL BACE1 MPDU1 KIF14 HMGN2 RPP30 ST3GAL4 NTAN1 RAD54B MASTL SPIN4 UBE2S ZNF93 IFT25 UCP2 FANCB BRCA2 NUP160 DARS2 SPC24 HTRA2 NEIL3 OBI1 PBX3 HPRT1 DEGS1 PRKACA BIRC5 SLC25A10 EME1 KIF11 CDKN3 ILKAP KNTC1 USP37 FH RACGAP1 KIFC1 CMC4 SASS6 H2AC20 AMT TIMELESS CENPM NAGK DCTPP1 POGLUT3 AMDHD2 ARHGAP19 LMNB2 NSL1 DSN1 ARL2 CDC27 SLC20A1 POLE4 SMC2 TEX30 EXOSC8 VKORC1 ICMT MGME1 BLM CDC25B PIGX AS3MT SORBS3 CHEK1 WDHD1 ARPIN PLK1 POP7 HAUS3 CENPC NUP210 COX17 WDR76 GPX8 SPDL1 H3C2 DNMT1 MZT1 GART DIAPH3 FUZ RBBP8 SUZ12 MCM3 IDH2 TRIP13 GMNN YEATS4 NAP1L4 MCM8 KDELR2 NR2C2AP KIF22 TUBGCP5 H2AX CKAP2 IFRD2 PM20D2 H1-3 TFDP1 TK1 RDX TACC3 HMGB3 CEP78 RRAGD FBLN7 UBE2I PBK AMOTL1 SNRPA ITGB1BP1 PFKL KIF2A H3C4 MCM6 CMC2 COPRS MRPL37 TUBGCP3 PRTFDC1 HJURP RUSC1 RAD21 SAE1 MAZ CDC25C PTMA NT5M CDK2AP1 RCC2 HNRNPF SHCBP1 CDC23 KHK UQCC2 RFC4 CENPI EED TPGS2 FOXRED2 RFC5 PAQR4 MCM2 MAMSTR CENPE RNF157 MIS18BP1 SGO1 AHI1 AURKB MDC1 MAD2L1 LRR1 NUDT1 E2F8 SUMO2 POLR2D RRM2 ASRGL1 LRRC45 PPIF H1-4 MND1 CENPN NUP153 EIF2AK2 TRIM37 CIP2A COMMD4 TUBB DONSON UBE2C GKAP1 BRCA1 ABHD11 UNG PIN1 CKLF VRK1 C4orf46 H4C3 UCK1 ANKRD9 NCAPG2 SDF2L1 DHCR24 TMEM123 MMAB KIF15 CSTF2T RPA1 SRSF3 ANAPC11 NUCB2 TMUB1 KIF18A CKS1B HROB CENPF HACD3 UBE2M H1-5 AAAS CDCA5 SRRT RAD51C SLC39A1 PLCE1 RAB5IF CEP295 AKAP7 SRR MRPL11 TTL CHAF1B HSPA4L LSM2 SIGMAR1 MKI67 NUP58 GTF3C5 SMC3 DTYMK MCM4 RAD51 BUB1 HINT2 CEP97 TTF1 ORC3 ZNF90 MRPL39 FANCA FARSB MIS18A UHRF1 NUSAP1 CTNNAL1 ABHD12 STIL YWHAH CAND1 PAXX CACYBP CYREN PTBP1 TYMS KNSTRN HAGH CSE1L GPN3 TUBB4B RAN CDCA2 PSMC3 NUDC NUCKS1 NDUFAF6 EIF1AX FNDC10 FANCD2 ZWILCH CDCA8 PA2G4 CEP15 CCNE1 SNRPA1 FADS2 SUMO3 HAUS5 CKAP5 HADH RNASEH2B CFAP20 SGO2 H2AC8 SPC25 ESCO2 DAXX NOP56 CDC25A HAT1 ZDHHC12 CAMK1 SNX5 PITHD1 SKA2 POLD1 NUP155 RNF168 ASF1B TRIM28 KIF23 PPIH UCHL5 RECQL NCAPH PPP5C GINS1 CEP57 STMN1 MRPL18 HNRNPAB FADS1 DCK SLC25A1 PCNT SRSF2 LIN9 TCF19 H2AC15 SRSF10 MTHFD1 TBC1D1 PANK2 MESP1 GGH MTF2 GINS3 TMEM107 LACTB2 CDC6 ACTL6A SAP30 SNRPG ILF3 PRADC1 MYO19 KPNB1 HSPD1 LMNB1 PSMG1 ZNF738 EIF2S1 RRM1 EBP HMMR NSMCE4A TOMM40 CEP128 PRIM1 NUP107 ACADM XRCC6 CBX1 H1-1 C12orf75 THAP7 CTSV B4GALT2 CLSPN
Column: 41467_2024_54337_MOESM9_ESM.xlsx-Proliferating_CM_2-Proliferating_CM_2

Genes (928): ACOT7 WSB2 SKA3 RAD1 AKR7A2 RDX H1-3 STIL RNF168 THAP7 CTPS1 MCM5 ELP5 TCF19 NUP62 OBI1 CTDSPL GLO1 SAE1 RFC2 ALDH7A1 DPYSL2 FKBP5 SLBP KATNAL1 MCM8 MCM10 RRAGD CCDC137 CMC4 AS3MT CEP295 MPDU1 POLA2 SIGMAR1 TPGS2 POLQ SLC25A28 FUS NSMCE4A PDXP TIMM21 CBX5 SLC25A24 EMC9 ARL4A MCM3 DUT CCDC18 TAF15 SLF2 RPA2 FNDC10 FAM111B TRIR XRCC6 GTF3C5 CCHCR1 UBAC1 BARD1 TUBGCP3 PRC1 CCNA2 SMIM10 NUP85 HMMR CCNB2 FADS1 EME1 MELK TOP3A TOPBP1 TRIM37 HNRNPA3 MESP1 UCHL5 CENPM SEPTIN10 PLCXD1 FH CKLF ING2 ILKAP KIF18A BTG3 UBE2S HPF1 USP1 SSRP1 NUP160 EIF4EBP1 SACK1D LMF2 AKAP7 HAUS6 ZDHHC12 CTCF SPATA33 CKS2 CHEK2 BRIX1 ANLN NUP153 CDC5L NUP43 PBX3 MTRFR NXT1 NUP58 ZNF519 AKT1 UCK1 RCC1 MRPS34 RAN HDGFL3 RB1 RFC1 HAUS2 CEP192 SAC3D1 MCAM MRPL39 CENPP UQCC2 ERCC6L NUP107 ANP32B TACC1 C1GALT1 H2AC15 RABL6 NMRAL1 KIF23 NRM TUBG1 PRR11 DONSON ASF1B PTMA MASTL KIF11 BAZ1B TTF1 CENPC MBD4 DEGS1 MNS1 EVL PRPF4 GART RACGAP1 PITHD1 RUSC1 LSM5 NHLRC3 CHAC2 E2F8 CHAF1B RIF1 NUDT1 CKB DBI THOP1 GMPPB LMNB2 RPP25 KIFC1 IFI27L1 RAD51AP1 NAGK EIF2AK2 MTHFD2 PARPBP HSPD1 CDK1 NCAPG PAXX SUV39H2 POLR2J HNRNPR HMGN2 ATAD2 GPX8 GCHFR BCL2L12 TEDC2 MIS18BP1 KNSTRN UBE2M NUCKS1 DNA2 COX17 CDC7 YEATS4 SNRNP40 C9orf40 CENPV ORC3 GGCT RFC4 CEP128 FOXM1 CEP152 HELLS NFATC2IP NT5M SCML1 BLM TUBB6 CYREN E2F1 TMEM18 SH3GLB2 BAX SPAG5 NELFE H2AZ2 MCMBP POLR3K SNRPE NUDT21 CEP78 SVIP PPM1G B3GAT3 ATAD3A TMEM237 SRD5A3 CDC20 MGME1 SNRPA1 DNMT1 MLH1 DYNLT2B SUZ12 HPRT1 ENDOG PCLAF CKAP2L ZWINT CPXM1 TMEM107 GINS2 PTBP1 HMGXB4 PKIA PLCE1 BACE1 MRM2 LRRC45 H3C8 FAF1 GINS1 PPP5C NUF2 ANKRD36C SRR MIS12 AP2S1 B4GALT2 ANAPC11 EXOSC8 RFC5 E2F7 XPO1 TPRKB SMC4 RRM1 UBA2 ABHD11 CDCA4 CEP112 PLK4 CTSV SLC39A1 TUBA1B TRIOBP GGA2 CDC27 ZNF738 ACTL6A KMT5A CEP55 SGO2 ANP32E CLSPN OIP5 CIT SUMO3 KNTC1 HES4 FAM111A FBXO5 PGP FIGNL1 RFC3 LIN9 STAG2 FAM184A SLF1 HADH ARHGDIA CKAP5 KIF15 SANBR TMEM106C PAQR4 SPC25 SAP30 RAB5IF MAMSTR PKM CDCA2 METRN CEP15 CCNE1 CAMK1 MCOLN1 CHAF1A PLSCR1 MTHFD1 THOC3 PRPSAP1 COL9A1 IGF2BP1 NDC80 FBLN7 NUP205 H2AC20 SLC20A1 EXOSC9 FANCB HINT2 RMI1 HNRNPA0 SESTD1 HLTF PKMYT1 SRPK1 H4C3 NUDT8 BIRC5 DBF4 SHCBP1 MKI67 PDS5B SGO1 CCDC14 FEN1 HAT1 CEP57 ARHGAP11A CFAP20 SLC2A4RG SACS STX2 CENPE CKS1B BRIP1 TTK NASP XRCC2 IER3IP1 XTBD1 MYBL1 H1-4 COQ2 ZNF367 EPS8 SRSF7 MRPS11 SRSF2 C21orf58 UBR7 PLP2 CEP162 TMEM70 JADE1 PAICS NTAN1 CIP2A H1-2 DCK LAGE3 PRADC1 SRSF10 CARHSP1 CCNE2 MRPL11 KLHL23 POLD1 RRM2 MTCH1 COA1 FADS2 SNRPG CSTF2T ULK2 HMGN1 PPP2R3C REV1 CCDC82 XRCC1 CSRP2 MMD EEF1E1 H4C5 GPAA1 TK1 MRPS26 CENPS SYNE2 CENPK RBBP4 POLA1 PIGX AHI1 CENPA LSM3 RMI2 HSPA4L DHCR24 PSMG1 CENPI AAAS PRKDC CDC25C CAND1 PLK1 ITGB1BP1 UBE2I NCAPH COMTD1 TIMM10 IGFLR1 PRIMPOL IPO5 DAXX RNPS1 CEP97 TP53I13 GMNN ORC6 SKA2 AGPAT5 UNG NCAPH2 PMS1 CDKN3 PDS5A CDK2 ZNF714 PSRC1 PRXL2A BTBD6 MDC1 MBD3 MRPS6 RAD21 MIS18A ALYREF FANCG TCEAL3 NR2C2AP ICMT POLE3 REXO5 RANGAP1 NDUFAF6 PHIP WDR54 COPRS TEX30 NSD2 RNASEH2C MSH6 SUMO2 EEF1B2 ZWILCH ASPM CASP8AP2 CNOT10 CDC23 FN3KRP CDC45 BUB1B SMC2 RAD51D ZNF90 MRPL17 SASS6 POLE4 SNX5 ZNF724 DSN1 TOMM5 AURKB NUP155 IPO9 TUBB4B GTSE1 FANCD2 IKBIP WDHD1 RHNO1 H2AC11 CDK5RAP2 HNRNPD PCNA PRELID1 AFG2A PRIM1 SDF2L1 DIAPH3 ARHGAP19 CTDSPL2 HIRIP3 DEPDC1 GNB5 PGAM1 KNOP1 ILF2 NUSAP1 FUZ H2AZ1 TRIM28 RAB27A SCAPER MCUR1 HMGN5 MAD2L1 H2AC16 CDCA8 HAMP CENPX TUBB FOXRED2 TMEM109 CDCA3 H1-1 POC1A PRPS1 RPP30 SORBS3 NQO2 DYNC2I2 AMT LRRC59 ZNF93 RBFA RPL39L DCP2 PHF13 SIVA1 EZH2 USP37 SUGP2 GGH TMEM123 RPA3 PRTFDC1 MTFP1 CEP135 SMC3 TEDC1 C16orf95 CBX3 SPC24 SNRPB MZT1 HMGB3 PXMP2 ST3GAL4 WDR76 TONSL MND1 NEDD1 GKAP1 GINS4 H2AC8 CENPU YWHAH MCM6 KDELR2 CCDC150 TTI1 BUB3 HSPA8 CDC6 TIPIN CPSF3 TTF2 BUB1 CDCA5 NOP56 PM20D2 CMC2 TACC3 GPN3 DEK RNF26 ACAA2 VPS29 MEA1 DHFR CCND3 TUBGCP5 RPA1 CENPH FANCI ILF3 ECT2 RNASEH2B CEP63 PRIM2 XRCC5 HRAS AHCY LSM4 ATAD5 KIF20B C4orf46 ITGB3BP H1-5 DDT NSL1 EXO1 TOMM40 HMGA1 POLE2 GJC1 CDK4 RAD51C PBRM1 RAD23A DCTPP1 COMMD4 USP48 PPIH NCAPD3 LMNB1 MCM7 CHEK1 TMEM54 CCDC167 LIN54 H3C7 TOP2A UCP2 ENOSF1 HAUS3 ATP6V0E2 TMEM98 CENPF IFT25 SKA1 DDX11 TYMS PEG10 WBP11 AIDA VKORC1 POGLUT3 KIF14 MRE11 BCL7C PTGES3 INAFM1 PSMD14 PANK2 CEP57L1 LRRCC1 IDH2 POP7 NAP1L4 FANCL SUPT16H LSM8 ZDHHC6 C12orf75 CDK2AP1 NMRK2 HAUS5 SLC25A10 BRCA1 HINT1 ZGRF1 CNTLN MAD2L2 TMEM97 FAM161A NEIL3 FST CDC25B CENPN EPB41L2 CLGN HAUS8 RAD54B CDCA7L POLE NCAPG2 CNP KIF4A MRPL18 NME1 POLR2D DDX39A POLD3 PSIP1 PRKACA EIF2S1 DERA SLFN13 RPL22L1 IPO7 GINS3 PIN1 H2AC12 H3C2 MAGOHB SFMBT1 PHGDH CTNNAL1 CHTF18 ESCO2 ARPC5L FABP5 SNRPA DARS2 MGST1 MCM4 HTRA2 MAZ MYO19 STAG1 NUDT15 ASRGL1 DPM2 TPR TMEM179 SNRNP25 SSX2IP IMPA2 CBFB RCC2 BAZ1A DLGAP5 RPL35 STMN1 SRM RECQL CPAP MXD3 IFT22 DTL CD320 HSP90AA1 MSH2 PKP4 NCAPD2 CENPO KIF2C LSM2 CACYBP SRSF3 H3C4 PPAT UBE2C MYBL2 CDCA7 RAD18 CORO6 NT5DC2 H2BC9 CBX1 NUCB2 SLC25A1 HMGB1 CENPL PSMC3IP HJURP TTLL7 DERL3 PPIF GNA11 SHMT1 RBBP7 CKAP2 TIMELESS PCM1 SMC6 ACYP1 VRK1 MYCBP HROB USP39 PA2G4 DDIAS RNF157 SMC1A SMPD4 DSCC1 NR1D1 KHK RBL1 H2AX PMM1 DIAPH1 RBBP8 TBC1D1 MMAB PBK PARP2 KIF22 FDPS HAUS4 MTF2 TTL MPHOSPH9 HAGH PPIA NUP210 PHF19 TRIP13 AMDHD2 EIF1AX NUDC CCDC34 SPIN4 CCM2 NT5C3A POLR1E GMPS PCNT SEPHS1 COPS3 KPNA2 ABHD12 CHCHD2 RECQL4 ARL2 CCNF FANCA SPDL1 AURKA PFKL E2F3 TMSB15A RFWD3 ACAT2 CRIP1 MCM2 TRAIP WEE1 PNKP TMUB1 KPNB1 UFD1 HAUS1 PHTF2 NUP188 SAMD1 FARSB H1-10 ACADM SLC37A4 RHEB HNRNPAB CENPB SRRT RTKN2 BRCA2 CENPW PSMC3 PARP1 SMCHD1 TWIST1 HACD3 HMGB2 EBP MMS22L PEA15 CENPQ CDKN2D CDC25A UBE2T SNRPD1 LACTB2 AMOTL1 MRPL37 CCP110 SEMA4D IFRD2 TMPO RANBP1 CCDC74A NUP50 TCEAL7 RAD51 C1orf35 TRIM59 NAE1 LIG1 TPX2 CSE1L HNRNPF KNL1 LRR1 TFDP1 PAFAH1B3 CLN6 FANCM BRI3BP CDKN2C TMEM160 ANKRD9 EED DNAJC9 JPT2 KIF2A DTYMK CDT1 NANS UHRF1 ARPIN CMSS1
Column: 41467_2024_54337_MOESM9_ESM.xlsx-Proliferating_CM_2-gene

Genes (870): TMX1 TFPI FOSL2 MDK LRRN1 SELENOH GRHL2 TRAF4 GNAI1 YPEL5 MAP3K1 RBM47 RPL18 ZBTB38 CLIP1 KRT18 CCDC126 HS6ST2 CLIC3 EIF4A1 MACIR HSBP1L1 RPL14 CRIM1 EPS8L1 APRT ANKRD28 GUCY1A1 LHFPL6 RCN2 TFAP2C BID TRIB2 ITPRID2 WDR86 SORCS3 AMOT KANK4 TMEM154 RAB31 IRX2 PDE4D PERP HOOK2 TUT7 ITM2B DOCK9 STX3 ARF4 ENC1 RPL28 MOB3B ANXA11 RAB38 YIPF2 PTPN14 LIN28B RPL3 PPP2R2B CRABP1 SUCLG2 ADGRL2 ENDOD1 FUT8 RPS15A C1orf21 CLDN15 AGRN RPS29 CAB39L SLC7A1 CTNNB1 KRT19 PIK3IP1 RPLP1 MTMR11 RAB32 PTPRF CAPN2 LIN7C AP1S1 PRSS12 RPLP2 ARGLU1 VMP1 CD2AP RASSF7 PXDNL CAST SPINT2 SEPTIN8 SUCO MACC1 TINAGL1 KIFC3 CXXC5 BAIAP2L1 CCSER1 SLC15A2 REXO2 C1orf115 TMED3 NECTIN2 PLPP5 ATP10D MCOLN3 IL1R1 PRSS22 MAP3K8 ADGRG1 NOP53 DAPK1 RPL32 PLSCR5 ERLIN1 BAIAP2 MAP7 GCSH TMBIM1 RPS5 RHOU RPS27 SERPING1 DNAJC1 CLTA UGCG P2RY6 SMUG1 TMEM238 RACK1 RAB25 APMAP RPS19 TRIL CLMN RPL30 ATP8B1 IRF6 MPZL1 RPL26 SLC38A1 ARPC1B TFAP2A RPS18 VGLL1 JOSD1 EIF4A2 SYT10 HLA-C SKP2 SH3YL1 RPS28 MARVELD2 VTCN1 ELF1 COMT LYPD6B GALNT7 SDC4 SEM1 CDH3 PACSIN2 ESYT2 HPGD ADAMTS6 CTTN NDST3 TCF4 LASP1 KLF4 PSMB2 CNPY3 PFN1 GALNT6 ELOVL6 RSL1D1 NECTIN4 SEC61B NPM1 LAMP2 LOXL2 ATP6V1G1 RESF1 RPSA RPL41 RPS9 GABRP KLF5 TGFBI TMEM168 MYOF ARHGEF35 EHD1 RPS14 SDCBP UBE2D1 CRB3 EXPH5 ALKBH7 SLC5A6 NIP7 SPSB1 DACT1 COL5A1 RPS23 TSPAN6 TMTC2 ALX1 RAB5C RIPK2 ZNF706 LGI1 NCOA7 PHYHD1 TWF1 ITGB6 IRX1 ID4 NAALADL2 PDGFC FAM107B SH2D4A CDON PPL GREP1 CD46 ZBTB1 XAGE2 CPNE8 SLC12A2 MYL12B PARP8 PDLIM1 PCDH11X CCDC6 MBNL2 RPL19 EIF3D MAML2 ITPR2 RPL36A TGOLN2 GNG10 PRKCH SPP1 GNL1 ITGB5 KDELR1 TMEM170A PPA1 GPC6 MME AKTIP FBN1 CLDN9 TNFRSF12A EPCAM EPHB6 ARSJ ARHGAP29 ADAMTS2 DGUOK SHTN1 TECR GAS7 SPINT1 RNPEP HEBP1 FAM114A1 HCFC1R1 VPS4B SH3RF1 LRP2 RALGPS2 RPS21 MANBA CREB3L2 OAT EAPP TRA2A GCA SLITRK6 PXDC1 DIPK2A INPP5F UBE2V1 TMEM101 SLC35F2 CLCN5 PGLS ST13 RNASET2 ARID3A IGSF3 RIMS2 RPS4X ARAP2 ADAMTSL4 TAF1D TKT F11R AGTRAP SINHCAF APLP2 PRLR MYO1D MPG PATJ TMBIM6 CTSB THRB ADRA1B RPS12 EFNA5 ASAP1 PHF14 CEMIP2 RHOV TMEM265 MYO5B PDZRN3 MYO6 ANXA4 MED12L GLB1 HDHD3 SRSF9 OSTF1 ENTPD4 RPS6 ZNF185 LSR SPCS1 UPP1 DAZAP2 PPP4C MET C19orf33 CSRP1 RPL7A CDK6 CAMK2N1 PRAG1 SPOPL MOGS MRTO4 EIF3E MORC4 MBOAT7 CYFIP1 CAPN6 PDLIM2 MARVELD3 LIMA1 IQGAP1 DSC2 ESRP1 TRIP6 VGLL3 FKBP4 TFAP2B RUNX1 LCMT1 ST14 ROBO1 ERICH1 RNF13 TMCO4 CRISPLD2 IMP3 GCNT2 RPS13 MDFI SERTAD1 PSAP NPNT PODXL AMOTL2 TOR2A RAB29 VPS72 SACK1B BCL10 RPS3A SPECC1 HNMT TLK1 CXCL14 FLNB BLVRB OBSL1 CASR PDIA3 DOP1B TPBG ACSM3 EPAS1 H2AC25 LY6E ARL4C BRI3 ID1 DCN BCL11A ATIC PCDH9 PAWR SKIL MID1 ACP1 YRDC LAMA5 PRRC1 WFDC2 TLE4 SCUBE3 CLDN7 TMED9 SPTY2D1 RND3 RPS27A LAPTM4A CERCAM PIEZO1 HDLBP FBXO2 RPL17 NECTIN3 CEBPB CAPG SERP1 MAGI3 WNT6 SSC5D ELMOD1 UBL3 SLC2A8 JUND TM9SF3 RPIA TCIM ERP29 PAQR7 RPL29 SWAP70 YIF1A ALAD FLRT3 STAP2 GREB1L NDNF PHLDA3 TPT1 ELL2 COXFA4L3 CHKA FOSB TPD52L1 NXPH2 EEA1 CTHRC1 KRT8 CERS6 MCL1 KIAA1217 UBA52 AP1M2 MGAT1 KRT17 SYS1 CD24 GATA3 DIAPH2 CNDP2 SLC12A9 AREG CHLSN ZNF462 GAS1 TXNDC5 NR2F6 SNX2 RBM7 LAMC1 GNG4 RPL6 HLA-E PRRT4 TMEM40 KCNQ5 TOR1AIP2 CCDC186 FAU MAPK13 CDH10 CALM1 HDAC1 NPY RAB27B SLC16A6 ANO6 UFM1 IGBP1 SUMF2 ARRDC3 MAL2 ARF6 TIAM1 ADAM9 STK26 HERPUD2 PCDH17 SLC35B3 VWA5A ADAMTS1 MAX CLDN6 CEMIP PLD3 SLC39A10 MAGIX CHMP1B DIO3 RANBP17 TNC ZNRF2 RSPO3 IGFBP3 RAB22A RPL23A IGF2 WWC1 TGIF1 RPL39 HSP90AB1 PTGES SLC30A2 ENSA CD9 RAD23B TSPAN13 ANK3 RPL15 LRRC75A VAMP8 CLDN3 AFDN HAPLN1 RPL22 CYBA PRR15 PACSIN3 RPL10 WTAP CST3 H2AJ ARF5 GPRC5A ZC3H12C SLC16A9 CORO1B TNFAIP3 TMOD3 CADM1 RPS15 ABRACL TMF1 RGCC CTNNA1 MB21D2 PHKG1 SERINC2 PLXDC2 ZNF703 GSTP1 TGFBR1 TMC4 LAYN SECISBP2 TCF7L2 BRINP1 RAB11FIP4 KLK6 RPL34 P4HB NACA RASEF BZW2 FILIP1L GXYLT1 CCDC120 REEP5 PRSS8 RPL13 SPART POLR1D IFRD1 TRIM71 NSG1 PKIB TACSTD2 HOXB2 ZNF394 ERLIN2 SP3 OSBPL9 SMCO3 NBEAL2 OGFRL1 LPCAT2 BSPRY CST6 SPNS2 OCLN TMEM254 LMAN1 PTPRJ MED23 LRRN4 PDGFD PRDM5 SH3KBP1 RPL12 CHML GRIA4 PHLDB2 CLDN4 RAB9A M6PR L1TD1 ASAP2 PTS CNOT12 GALNT3 CDS1 PDIA4 WDR43 TRMT112 LSM7 CITED2 RPN2 ATOX1 PGRMC2 IMPDH1 SMC5 PKD2 CDC50B NEDD4 PCSK5 SLC2A1 PPDPF EIF2S3 RBM3 SAR1A CDH1 ARPC3 TBCA RAB11FIP1 CGN FOXO3 CERS4 LRATD2 RAB11A LSM6 RPL10A LMAN2 GCNT1 ARHGEF26 LAMB1 PPP1CA BAMBI FBLN1 RNASEK GFPT1 TALDO1 DSG2 SLC35F6 SH3BGRL2 ELF3 BTF3 CALR TSPAN14 RPL36 KLF3 KCNMA1 CNPY2 EPS8L2 OSTC EIF3F HAND1 LUM EIF1 EFNB2 GPC5 RPL11 ARHGAP10 PRRC2C PLEKHG4B CAP1 NUTF2 BNC1 EIF4E2 PGM2 MESD CYB5R2 OPTN TMEM87B UNC50 YTHDF2 ERRFI1 ERCC6 GALNT2 TMEM9 SKAP2 RPL38 LAMP1 TNFRSF21 HOOK1 S100A11 NCALD AFAP1L2 TSTD1 CCBE1 EMP2 MEST ACSL3 BEND7 UTRN IP6K2 LIMK2 GPBP1 TAC3 ALCAM NPC2 MIF PFN2 HID1 DDOST CMTM6 SLC38A10 SECISBP2L KRT7 SMPDL3A CYP1B1 IRS2 MXRA5 ANKRD10 MLPH ERP27 FGGY MTX1 SCAMP4 BEX2 ARHGDIB SELENOP PABPC1 NAT14 EYA2 MAN2A1 B4GALT1 NRK CMIP GPR37 EBNA1BP2 F3 BCAT1 RCN1 CDC14A CCNG2 ANXA1 GYPC PTBP3 PRTG WDFY2 TNFSF15 CDV3 DMKN C1QTNF6 ARHGAP28 SLC7A5 LPCAT1 DNAJB1 ANXA2 OXR1 PTK7 SERTAD4 RPL27A MMP24OS ERBB3 ANXA3 IGDCC3 ENPP1 DNASE2 IGFBPL1 RPS7 SLC27A6 WNT7B CTSL MAN1A1 RPL7 TDRP ADAMTS18 CTNND2 SNAP23 POMC FCGRT C1orf56 ETHE1 SFT2D1 PKP3 TMEM125 HOXA3 KCNJ2 EEF1D RPLP0 CDC50A RPS3 RBM39 FZD6 HIC2 RAP2B RFK SLC22A23 TSPAN12 RPL18A PRRG4 EEF1A1 IGFBP2 CDC42SE1 SRSF6 SERINC5 NPEPPS CDC42 FERMT1 SOWAHC EIF3H RAI14 SP100 FEZ2 COG3 TPM4 RPS8 RDH10 ARHGAP8 RPL37 ZDHHC24 COL4A4 TNS3 LRRC1 RAB4B EVA1B UBE2J1 ZFPM1 SYTL1 GALNT1 JDP2 PXDN EDN1 ELOVL1 SMAGP P3H3 ACKR3 FAM174C TAGLN2 FAM89A COL12A1 ERLEC1 VWA1 LNX1 ARL5B
Column: 41467_2024_54337_MOESM9_ESM.xlsx-CM_3-CM_3

Genes (1032): MXRA5 C1GALT1 SHTN1 TSPAN12 HACD3 CERCAM TNS3 LASP1 EPCAM CDH10 THBS1 FLNB SEMA3A RPLP0 ZNF394 CRABP1 CLCN5 UNC50 EIF3F POLR1D ZNF706 ID4 SSC5D ID1 RPLP1 LRRC75A LGALS3 SLC7A5 SYTL1 PXDC1 BCLAF1 PRSS22 YTHDF2 HSP90AB1 CYBA FAM107B RPS12 CLDN15 MACC1 LMNA CADM1 ELF3 ADAMTS2 KRT7 GALNT2 CTNND2 IRX1 GPRC5B CLMN DIO3 TDRP NECTIN4 TMBIM6 CDC42 CSRNP1 ERLIN1 LGI1 FBXO2 RAC1 CAMK2N1 PAQR7 WWC1 AREG EIF4E2 ZNF462 KLF6 TAC3 NHERF1 LPCAT1 GCHFR NPNT SNRPB SFT2D1 ARHGAP28 CPNE8 CERS4 RASSF7 HID1 TRIP6 KCNQ5 DIAPH2 OXR1 SECISBP2L DACT1 SLC2A1 RPS3 GALNT6 CDC50B GCA NPM1 RPLP2 TRIL KLF5 ATP10D TCF7L2 SPART SPTY2D1 ATP6V1G1 ADGRG1 AFDN GNG10 AP1S1 ARPC3 APRT PTBP1 MAML2 KIFC3 CTSL TNPO1 NECTIN2 CD9 GPC6 MIF GRHL2 SP3 NECTIN3 CTNNA1 CEMIP2 TIAM1 SLC35B3 EDN1 GNL1 BAIAP2L1 FZD6 CCDC80 INPP5F ERCC6 CALD1 SERTAD1 YIPF2 LAMA5 CTHRC1 PCDH11X PLD3 CDC42SE1 SPARC IRS2 SLC2A8 PARD6B HDHD3 RAB4B LRATD2 RAB11A TGIF1 CST6 NUTF2 P3H3 MTMR11 WDR43 TMEM87B SMAGP RPS21 PTN RNPEP NPEPPS ELOVL1 MYH9 TAGLN2 MMP24OS LIN28B LRP2 LSM6 RPS18 C1orf21 ALKBH7 TALDO1 APOE ARID5B SWAP70 RAB22A CAB39L TNFRSF12A RAB29 APLP2 MEST MESD ERRFI1 ANXA11 NCOA7 KCNJ2 RHOU NMRAL1 KCNA5 PRSS23 COL4A4 CEBPD MTX1 SDC4 IGBP1 MBOAT7 RAB11FIP1 ACTB SEC61B IQGAP1 PEG10 PRSS12 ADRA1B RPS27A DSG2 GALNT1 ADGRL2 TMEM106C SDCBP STRA6 FAM89A PTPN14 FOSB TBCA EYA2 PRKCH TNFAIP3 SLC7A1 SKP2 UBE2J1 CHML UBL3 PDGFC PCSK5 TACC1 HS6ST2 RBM39 PCDH17 SLC5A6 RCN2 LIMK2 CXCL14 WFDC2 BTG1 LRRN4 MYO1D PIEZO1 DNASE2 TFAP2A PKIB TMBIM1 NOP53 FKBP4 SRSF9 MAGI3 ST14 ATOX1 S100A10 SLC35F6 DAZAP2 ARSJ ENPP1 LIN7C TFAP2C CST3 RAB25 RPL22 CRISPLD2 AMOTL2 JDP2 TMEM123 SH3RF1 GLB1 MXRA8 NDNF MARCKS SLC39A10 PATJ ARPC1B PTPRF CRIM1 MGAT1 CLIC1 ANK3 GALNT3 FBLN1 LPCAT2 ATF4 UPP1 TGOLN2 WDFY2 CNN3 ESRP1 TMEM170A SUCO SH3KBP1 BZW2 IMPDH1 SLITRK6 RAN MBNL2 RPS9 MARVELD2 ADAMTS1 TMEM265 SLC16A9 SEMA3D RAB11FIP4 GPR37 CLDN4 ISYNA1 DSC2 CCDC6 MAGED2 EIF4A2 CTNNB1 ARID3A IGFBP7 ARL4C RBM3 RNF13 JUND STX3 PGRMC2 BCL10 WNT6 SULF2 GAS1 EIF3H HCFC1R1 EPHB6 RHOB COL1A2 LMAN2 NUP50 MARCKSL1 TMEM40 TMTC2 AMOT SPINT2 EEF1D FERMT1 BID EHD1 SORCS3 SPNS2 ATP8B1 GXYLT1 SH3BGRL2 PPP4C PRSS8 GCSH SLC7A2 BRI3 COL5A2 ARHGAP8 HOOK1 GNG4 FTL LAMC1 EMP2 TINAGL1 GRIA4 CMIP HMGN1 LAMP2 PERP S100A16 RPL23A DIAPH3 AKTIP TMEM101 RPL18 EEA1 SLC2A3 SPATS2L MDFI RIPK2 CNPY3 BRINP1 FEZ2 LHFPL6 GNAI1 PDIA3 TMSB4X GDI2 CLDN6 CITED2 TECR VPS4B MAGIX PDZRN3 MOB3B ETHE1 IGDCC3 CAPN2 TMED3 DCN ACSM3 GFPT1 MAD2L2 ARAP2 CCBE1 RAMP1 HES4 RAB9A SKIL H2AC25 YPEL5 SRPK1 CLIP1 TNC LAYN COL3A1 RPL36 TLE4 CDC50A CLIC3 SPSB1 TPD52L1 ACP1 SH3GLB2 GPC3 HBEGF RGCC M6PR ASAP1 GAS7 NPY CXXC5 BNC1 CDON SEMA3C SELENOH IGFBP2 RPL35 EPS8L1 SERTAD4 KRT8 WNT7B CDC42EP5 SPINT1 LMAN1 SLC3A2 SLC2A4RG CAPG SPOPL SSR2 RBM47 NEDD4 DNAJB1 TMEM154 RANBP17 BCAT1 UBE2V1 BRIX1 C1orf115 RNASEK COMT TFAP2B EFNA5 NAT14 ANXA1 RPS13 PFN2 CD24 UBA52 NIP7 SEM1 PFKL ARHGDIA TMC4 POGLUT3 EBNA1BP2 ARF6 PACSIN3 VPS72 ELF1 RPL12 ARHGEF26 ERLEC1 SMUG1 EIF3D MDK SLC16A6 CCDC3 DDOST EAPP RRBP1 RPL32 LAPTM4A SLC30A2 RPS28 PPL PTS CLTA ELL2 GSTP1 F3 RHOV CHMP1B TRIM71 ARRDC3 PLEKHG4B PARP8 CEMIP TLE1 IGFBP3 PRRT4 PLK2 RPS5 LSM4 CALR SMCO3 GPRC5A PHGDH UTRN LNX1 RPIA DSP BEX2 CLDN9 MET STK17B RPL17 CCSER1 RPL13 CYFIP1 ANXA2 SPCS1 LGMN TSTD1 SOX4 ADAMTS18 TXNDC12 PKP3 RAD23B AGRN NPC2 RSL1D1 LCMT1 MAFF SNX2 PTPRJ AGTRAP TOR1AIP2 PSMB2 C1orf56 KRT18 TJP2 RND3 KANK4 COL5A1 MACIR PTGES MORC4 NR2F6 TPM4 CYP1B1 YIF1A MYO5B PHLDB2 TOR2A VTCN1 MED23 VGLL1 SYS1 WDR86 RPS14 ALX1 VGLL3 JOSD1 PPDPF SELENOP ZDHHC24 TCF4 PHF14 RHOBTB3 REEP5 TSPAN6 PHKG1 SH3YL1 SLC35F2 SNRPD1 UGCG VAMP8 RPS4X SOWAHC LIMA1 DDX3X RAB32 FAM114A1 HAND1 TUBA1C EZR MOGS CAPN6 IGFBPL1 IP6K2 PLS3 TRIB2 NDST3 B4GALT1 LUM CCDC186 ZBTB1 RPSA EEF1B2 FBN1 RAB38 RDH10 HERPUD2 MYOF RPL14 PRRG4 RPL38 CDH3 PPFIBP1 SLC15A2 RPL3 TOP1 TMEM168 ARF4 DOP1B MCL1 TCIM BEND7 COXFA4L3 MARVELD3 CDS1 RPL19 IER3 ZC3H12C CRB3 ALCAM SLC12A9 MANBA ENTPD4 GATA3 RPL10A TMX1 BSPRY NXPH2 KLK6 TNFRSF21 RPL15 RPL10 VWA1 JUN RPL7A PPA1 ITGB5 ALAD PAWR PIK3IP1 MTUS2 SMC5 RAB31 RNASET2 MPZL1 MAN1A1 CCDC126 SLBP GYPC FAU CAP1 HNRNPF TBC1D1 OSTC CHLSN IRX2 NBEAL2 RAB27B NCALD ERP27 RBM7 RPL6 SPECC1 ACTN4 ARHGEF35 CCN1 RPL11 RPL34 H2AJ KLF3 UFM1 NSG1 ITM2B EIF1 RPS15 SINHCAF GUCY1A1 SUMF2 RSPO3 HOXA3 SH3BGRL3 CALM1 REXO2 SERINC5 RPL36A PRR15 CRABP2 PXDN ZNF703 MME PGM2 NAALADL2 RPL28 PRLR TACSTD2 SLC22A23 ELOVL6 FXYD5 H2AZ1 APMAP MRTO4 EIF3E RACK1 PCDH9 GREP1 PPP2R2B PTBP3 OAT OSBPL9 NACA TSPAN13 SESN3 SLC12A2 TXNDC5 CMTM6 ACKR3 HOOK2 LAMP1 OGFRL1 CTTN NFKBIA PSAP CNDP2 IGF2 CDK6 LAMB1 GCNT2 HLA-C CTTNBP2 TLK1 ADAMTS6 MAN2A1 ROBO1 C19orf33 HLA-E KRT19 RPL30 CD46 HAPLN1 MYO6 ITGB6 TRMT112 CCNG2 SCUBE3 ITPRID2 EIF5 XAGE2 SAR1A MID1 ARHGAP10 RESF1 RPL37 RPL26 SECISBP2 ANXA3 ANKRD28 PACSIN2 RAI14 MCOLN3 ABRACL ERBB3 ENSA ARGLU1 RPL7 CDC14A MFAP2 TPBG TMEM125 ADAM9 CASR CORO1B FLNA TMF1 DAPK1 SMPDL3A DOCK9 PCDH7 GALNT7 DCP2 KDELR1 TKT MAPK13 TPT1 HSPA8 MAP3K1 RASEF GPC5 TMEM238 SLC39A1 AHNAK FGGY PRTG FUT8 MAL2 SLC38A1 ENDOD1 BCL11A TMEM88 WTAP BAIAP2 TMOD3 RPS23 FCGRT IL1R1 ARHGDIB BTG3 ARF5 IGSF3 RPL41 HDLBP PHYHD1 ZBTB38 KRT17 CEBPB SH2D4A OCLN ASAP2 PNRC2 ATF3 HNRNPH1 LOXL2 EXPH5 HIC2 CREB3L2 TPM3 PRRC2C ELMOD1 PGLS TM9SF3 HDAC1 ANXA4 PDCD4 SUCLG2 HMGA1 CLDN7 FLRT3 MAP3K8 KLF4 ZNRF2 TAF1D PRAG1 ESYT2 DMKN HOXB2 FOXO3 KCNMA1 RPL27A PFN1 FAM111A VWA5A PLPP5 MBP TSPAN14 STK26 PXDNL EGFR RALGPS2 HSBP1L1 ATP2B1 PTMA FN1 TRA2A CSRP1 KDELR2 SACK1B ARHGAP29 ANO6 EEF1A1 RPL39 BLVRB ERICH1 PDIA4 SLC38A10 CNOT12 L1TD1 PRRC1 SLC27A6 SKAP2 CERS6 RPN2 CDV3 MPG TMCO4 RFK SNAP23 TRAF4 RPS27 HNRNPA1 PPP1CA PDGFD CDH1 OPTN STAP2 ARL5B TGFBR1 GPBP1 ZNF185 RUNX1 RPL29 H3-3B ACTG1 HPGD LBR PKD2 AMOTL1 HMGA2 CD2AP FILIP1L ITPR2 SFRP2 GREB1L F11R DNAJC1 TUT7 GABRP CNPY2 ADAMTS9 DGUOK C1QTNF6 COG3 RAB5C LYPD6B SCD5 EFNB2 MAP7 MGST1 ACSL3 MYL12B LRRN1 EML4 RAP2B MLPH OBSL1 ZFPM1 PTK7 RPS6 SP100 TFPI CGN IFRD1 CHKA TMEM254 TMEM132A TNFSF15 P4HB CAST TGFBI PRDM5 RPL18A ST13 SEPTIN8 VMP1 PDLIM1 SNRPF RCN1 RPS3A TWF1 LY6E SYT10 CYB5R2 RPS19 IMP3 AP1M2 ENC1 P2RY6 THRB MATN2 IER2 ATP6AP2 CCDC120 ITM2C MAX ANKRD10 UBE2D1 EPAS1 IRF6 COL12A1 PABPC1 SPP1 TMED9 EIF2S3 ADAMTSL4 PDE4D RPS29 PHLDA3 POMC MB21D2 PODXL RPS7 SERP1 TMEM54 SRSF6 LSR MED12L SNCAIP FOSL2 ERLIN2 HEBP1 NFKBIZ SCAMP4 PLXDC2 BAMBI DIPK2A EPS8L2 SERPING1 KIAA1217 LRRC1 ERP29 AFAP1L2 OSTF1 FOS CLDN3 RIMS2 PDLIM2 TMSB10 PLSCR5 GCNT1 SERINC2 YRDC NRK EIF4A1 ATIC RPS15A BTF3 EVA1B HNMT FAM174C LSM7 RPS8 S100A11 YWHAZ CTSB TMEM9
Column: 41467_2024_54337_MOESM9_ESM.xlsx-CM_3-gene

Genes (9): MYH11 HCN4 SCN5A NKX2-5 SHOX2 BMP4 NPPA TNNT2 TBX3
Column: 41467_2024_54337_MOESM11_ESM.xlsx-Figure_6g-Figure_6g; 41467_2024_54337_MOESM11_ESM.xlsx-Figure_6j-Figure_6j; 41467_2024_54337_MOESM11_ESM.xlsx-Supplemental_Figure_12f-Supplemental_Figure_12f

Paper: PMC11603134 (part 4 of 5)
